Paper: PMC10603195 (part 7 of 12)
Gene lists read by software from the paper's tables and supplementary files (Rummagene). Names were converted to human gene symbols, whatever the organism studied; row order is not kept.

Column: DataSheet5.xlsx-DEGs_ontology-Unnamed_114
Caption: Click here for additional data file
Genes (84): ACTG1, ACTL6A, ADGRV1, ANXA5, APLN, ARF6, ARFRP1, ARHGEF2, ARHGEF5, ARIH1, BATF3, CASP10, CASP2, CAVIN1, CCNA2, CDKN1B, CENPL, CFLAR, CIB1, CTNNB1, DCP2, DDA1, DTX3L, EP300, ERBB3, FGF5, FMNL3, FOXC2, FOXD1, GAB2, GSTO1, HBEGF, HOXC10, IL17RC, IL33, IRS1, KDM4D, KLF11, LIMS1, LRRC41, MAK, MAP2K1, MAP4K4, MAPK12, MAPRE1, MBD1, MECOM, NAB1, NLGN1, NRAS, PARP4, PARP9, PAX5, PEX12, PIM3, PPP2CB, PRAG1, PSMB7, PSMC6, PTRH2, RAB7B, RANGAP1, RMND5A, RNASEL, RNF144B, RNF2, RNF7, RPL17, RPS27A, RYBP, SEC61G, SMARCD3, SNCA, TAOK1, TIPE3, TLK2, TMSB10, VEGFC, WDR24, WDR45B, WT1, WWC1, YKT6, ZNF462

Column: DataSheet5.xlsx-DEGs_ontology-Unnamed_115
Caption: Click here for additional data file
Genes (83): ADRM1, AIFM2, AKR1C3, AKTIP, ANXA2, AP2B1, ARHGEF5, ARIH2, CAMKK2, CASP2, CCDC68, CCNT2, CD36, CENPF, CENPK, CHUK, CLASP2, CLSTN1, CLU, DAB2IP, DDB2, DLK2, DUSP6, DYNC1I2, DYNLL1, DYNLL2, EDN1, ELOC, FGF2, FGF5, FGFBP1, FKBP1A, FOXA2, FOXC1, GGA1, GLI3, GMNN, GNG2, KANK1, KCNMA1, LAMA1, LATS1, MAP2K1, MAPK6, MORC3, MYBBP1A, NAB2, NCAPD2, NCF2, PAFAH1B1, PAFAH1B3, PARP1, PAX8, PIM1, PLAUR, PSMA7, RAPGEF3, RBBP4, RCHY1, RHOV, RIPK2, RNASE7, RNF139, RNF146, RPGR, SEMA4D, SEMA6B, SHPK, SIRT1, SPDEF, STX17, TCF12, TMEM14A, TMF1, TTC8, UGGT1, VPS72, WDR19, WDR48, ZDHHC9, ZNF217, ZNF460, ZSWIM8

Column: DataSheet5.xlsx-DEGs_ontology-Unnamed_116
Caption: Click here for additional data file
Genes (84): AGRN, APC2, ARFGAP3, ASXL1, BNIP3L, CAMK2G, CAPN1, CD55, CDH3, CDKL5, CENPL, DBN1, DDB2, DTX3L, DUSP7, EGFR, ELL, ETS1, FMNL1, FMNL3, FOS, GPER1, GSN, HAUS2, HDAC7, HDGF, HOXD13, HSPA13, IFNGR1, IRS2, ITCH, ITGA6, KCNMA1, LAPTM5, LDLRAP1, MAPKAPK2, MAPRE1, MED10, MMP3, MSI2, NCOA5, NELFA, NEURL1B, NLGN1, NOG, OSMR, PAFAH1B2, PARD6A, PER1, POLI, PSMB8, PSMC4, PTAFR, PTBP2, RAB7A, RAP2A, RELA, RNASE7, RNF4, RPS27A, RPS3A, SPAG9, SPC24, SRF, STAT1, STAT2, STRADB, STX16, STX19, SUMF1, TBCCD1, TNF, TNKS2, TOPORS, TPM4, TRIM6, TRIM69, UBQLN1, VEGFA, VEGFC, WDR43, WWC2, ZBTB21, ZNF691

Column: DataSheet5.xlsx-DEGs_ontology-Unnamed_117
Caption: Click here for additional data file
Genes (84): ACTG1, ARHGEF5, BCOR, CCNT1, CDKN2A, CENPA, CENPT, CLTC, CRLF3, DNAJB9, DTX3L, DYNC1H1, DYNC1I2, EGFR, ELOA, ELOVL1, EP300, ERBB2, ERCC6L, FMNL2, GAN, GNG5, GNL3, GRN, HAX1, HIP1R, IFNGR1, IFNGR2, IFT70A, IGFBP3, IL6R, ITCH, ITGAV, JADE1, LAMTOR2, LIMK2, LRP5, MAPK3, MED17, MINK1, NCOR2, NEDD4, NR3C1, NR3C2, NRG1, OXSR1, PAFAH1B1, PARP1, PAX5, PEX2, PPP2CA, PSMA7, PSMB7, PSMB9, RACK1, RELA, RHOB, RORA, SEMA4A, SGMS1, SIRT1, SIRT3, SLC17A5, SLC7A5, SNX27, SPC24, STK11, STX19, TAX1BP1, TLE1, TNIP1, TOPBP1, TPM3, TRIM7, TSPAN15, TSSK6, TTC8, TUBB2B, USO1, VAMP2, VEGFA, WDR24, WNT5B, YTHDF2

Column: DataSheet5.xlsx-DEGs_ontology-Unnamed_118
Caption: Click here for additional data file
Genes (83): ADM, APLP2, ARF6, AXIN1, BOK, CAMKK2, CBFA2T3, CBR1, CD36, CEP162, DAB2IP, DBN1, DLGAP5, DMTN, DYNC1H1, DYRK1A, EGFR, EPN2, ERCC6, ERG, EXTL2, FEM1C, FOS, FSTL1, FSTL3, GAS1, GMNN, GOLPH3, HSPD1, IL17RA, IL1RAP, KBTBD7, KITLG, KRT6A, LMO7, MEN1, MPP2, NAB1, NCOR2, NEDD4, NELFA, NFAM1, NOG, NR1H2, PEX2, PHF8, PHYHIP, PIGC, PPP2CB, PSMA7, PSMB7, PYCARD, RAB26, RAB7A, RBL1, RICTOR, RNF146, RORA, RRP1B, SDE2, SEC24B, SESN2, SIRT1, SIRT6, STK10, STX5, SULT1E1, TAOK1, TENT5B, TJP1, TMF1, TNF, TNKS2, TRAF4, TRIM5, TTC3, TUBB2A, USO1, UTP4, VAPA, WNT5A, YWHAG, ZNF213

Column: DataSheet5.xlsx-DEGs_ontology-Unnamed_119
Caption: Click here for additional data file
Genes (82): ABI1, ANGPTL4, ASCC3, ASXL1, AXL, B9D1, BACE1, BAZ1B, BIRC6, CFLAR, CHML, CTNNB1, DDB2, DNM3, DOCK11, DYNC1I2, DYNLT3, EGFR, ELOC, EP300, EPCAM, EXOSC4, FAM50B, FOS, FYN, GMNN, GNAI1, GNG4, GNL3, GPC1, GTF2F2, HBEGF, HOXC13, IL11RA, INCENP, JADE3, KIAA0586, KIF2A, KITLG, LAMTOR3, LIG4, LMTK3, LOXL2, MAP2K1, MEN1, MESD, MPP3, NCOA2, NEURL1, NKX3-1, NPM1, OXSR1, PAFAH1B1, PRICKLE1, PSMB7, PTPA, PTRH2, RAB23, RARA, RELA, RXRB, SEC24A, SEMA4D, SHH, SIRT1, STAT3, STX17, TET1, TNF, TNIK, TNIP2, TOX4, TPM1, TRIM2, UBE2D1, VEGFB, VPS37C, WNT9A, YWHAH, ZNF248, ZNF697, ZNRF1

Column: DataSheet5.xlsx-DEGs_ontology-Unnamed_120
Caption: Click here for additional data file
Genes (76): ACTL6A, ADAM17, AMIGO2, AREG, ATAD3A, BUB1B, CCND1, CDKN2C, CENPK, CHUK, CLCF1, CSNK1G2, DAB2IP, DCAF11, DYNLL1, EGFR, ELOC, EPN3, ESPL1, F2RL1, FRK, GAS6, IFT38, IFT70A, IL1A, IL1B, IL33R, JADE2, KMT5A, MAP2K1, MAP3K7, MAPK8, MED13, MMP9, NAB2, NAPG, NEDD4, NOCT, PAFAH1B1, PDCD1LG2, PPARG, PRMT5, PSMA7, PSMB7, PSMC6, RAB7A, RELA, REST, RNF138, RNF41, RPS27A, RRP1B, RXRA, SEMA4B, SERTAD3, SIRT3, SIRT6, SPRY2, SREBF1, STAT6, STX16, STX6, SYDE1, TGFBR1, TLE1, TRAPPC10, TRIM3, TRIP12, TUBB2B, UCHL3, VAV3, VEGFC, VPS37A, VRK2, WNT5A, ZNF598

Column: DataSheet5.xlsx-DEGs_ontology-Unnamed_121
Caption: Click here for additional data file
Genes (79): ABI1, ADAM17, APOL1, ARCN1, ARHGDIA, ARL4D, AURKA, BRD1, BRD8, CDC25B, CDKN2A, CENPA, CENPL, DGKH, DSCAM, DTX3L, DYNC1I2, DYNLL2, ENC1, EXTL2, FSTL3, GCNT2, HYLS1, IL1A, IL1B, INCENP, JARID2, LIG4, LTBR, MAP3K8, MECOM, MEN1, MMP9, MTA1, MTA3, NAPG, NCOR2, NR1H3, NR3C1, PARP9, PCYT1B, PNMA1, PPARA, RAB29, RAB7A, RANBP9, RAPGEF2, RFFL, RMI2, RNASE7, RXRA, RYBP, SAA1, SGK1, SLC6A2, SPRY1, SQSTM1, STAT3, STX11, SUMF1, TCF7L2, TENT5B, TGM2, THOC6, TMBIM6, TNIP1, TRIM38, TRIM52, TUBB2A, TUBB6, USO1, VEGFA, VHL, VPS37B, WNT5A, WTIP, YWHAZ, ZBTB21, ZNF212

Column: DataSheet5.xlsx-DEGs_ontology-Unnamed_122
Caption: Click here for additional data file
Genes (77): AMIGO2, BIRC5, BRMS1, CAPZA1, CBFA2T3, CCND1, CCNT2, CCNYL1, CD44, CELSR2, CEP162, CSNK1A1, CTNNB1, CTTNBP2NL, DCAF12, DUSP6, DYNC1I2, DYRK1A, EGFR, ERBB3, ERN1, EXOSC4, FGD3, FOSB, GATAD2B, GGA2, HR, HSF1, IFIH1, IGF2BP1, IGFBP3, IL13RA2, IL1B, INCENP, KBTBD7, LIFR, LRRC41, LRRC8A, MAPK3, MEF2D, MEGF8, MSH2, NDE1, NEURL1B, NFIL3, NKRF, NUP50, PABPC1, PARP4, PIAS4, PPP2CA, PSMC4, PTPN11, PXK, RABEP1, RACK1, RARA, RMI2, RNF144B, RPS27A, RYBP, SEMA4C, SIRT1, STARD3NL, STX11, STX5, TAF9B, TCP1, TEAD1, TFAP4, TIRAP, TPM4, TRIM38, UHRF2, VCL, WNT5A, ZNF599

Column: DataSheet5.xlsx-DEGs_ontology-Unnamed_123
Caption: Click here for additional data file
Genes (79): APLP2, ARIH2, B9D1, BAK1, BIRC5, BRD2, CAPZA2, CD46, CENPA, CSF3, CSNK1A1, CTNNB1, DAB2IP, FAS, FBXL18, FGD4, GATAD2A, GNA13, GPX2, HAX1, INCENP, LARP4B, LFNG, LGR4, LRRC41, MAP3K7, MAPKAPK3, MAPRE3, MED10, MGRN1, MIMS2, MTSS1, MYBBP1A, NAPG, NCOA6, NCOR2, NSD1, PARP1, PELI1, POFUT1, PPARG, PPIF, PSMB7, PSMB8, PSMD12, PTRH2, PTTG1, RAB21, RAD23B, RALGAPA1, RAPGEF2, RBBP4, RORA, RPL10, RPS27A, RXRA, RYK, SF3B1, SHISA5, SMO, SPC24, STK17A, STK39, STX3, SUZ12, TAF1, TBC1D4, TGFBR1, TIRAP, TLE1, TM9SF4, TMEM250, TMF1, TNIP2, TUBB4B, VHL, YKT6, ZNF114, ZNF691

Column: DataSheet5.xlsx-DEGs_ontology-Unnamed_124
Caption: Click here for additional data file
Genes (75): ADAM8, ARFRP1, ATP6V0E2, BRD4, CCNT1, CD46, CDK5R2, CEP250, CNOT6L, COPG2, CSF2, DCP2, DTX3L, DUSP7, FEM1B, GGA2, GOLM1, HAS3, IFT38, IL33, IL6R, ITPKB, KIF2C, KLHL3, KRAS, LAMB1, LRRC7, MAK, MAPK12, MMP15, MYADM, MZT1, NFIA, NOL3, NOTCH1, NRAS, PGF, PIGA, PJA1, PPARA, PPARD, PPARG, PPP2CA, PPP2CB, PTPN2, RARA, RASA1, RASD2, RHOB, RHOU, RMI2, RNASE7, RNF41, SGK3, SHH, SKI, SLC39A8, SPHK1, SPIN1, STK17B, STK4, STX17, STX2, TGFBR3, TICAM1, TM9SF3, TNKS2, TOPORS, TPM3, TRIM69, URM1, WNT7B, ZBTB22, ZGPAT, ZNF622

Column: DataSheet5.xlsx-DEGs_ontology-Unnamed_125
Caption: Click here for additional data file
Genes (75): ADAM9, ARFRP1, ARHGEF2, ATIC, B3GNT5, BID, BRD1, BRD8, CARD16, CAT, CDC25B, CDK5R1, CDKN2A, CSF1, DNAJC5, ELOC, ELOVL7, ENGASE, EP300, ERBB2, FBXL15, FBXW11, FGD4, FOXQ1, FSTL1, GAS6, GGA1, GGA2, GNL3, GRINA, HEYL, HGS, HSF1, IL1A, ITPKC, LAMB1, MAPKAPK2, MEF2D, MFN1, MID2, NCOA6, NEURL1, NPM1, NUP54, PGRMC2, POU3F1, PPARG, PRMT1, PSMB8, PSMB9, PSMD11, PTGER4, PTPN11, RAG1, RNF144B, RNF167, RNF38, SGTA, SINHCAF, SOD2, STAT1, STK3, STX16, SWAP70, TAPBP, TARDBP, TCP1, TEAD1, UBE2D3, VAMP2, WNT7A, WT1, ZNF205, ZNF473, ZNF599

Column: DataSheet5.xlsx-DEGs_ontology-Unnamed_126
Caption: Click here for additional data file
Genes (71): ADAM19, ADM2, ANXA2, AP2B1, ARHGEF2, ARIH1, ATN1, BRD4, C1QTNF1, CD44, CENPF, CHMP4C, CNOT6L, CTNNA1, CTNNB1, EDAR, EGFR, FADS1, FBXL18, FOXP1, GATAD2B, GGA1, GNA12, IL1A, IL6ST, IRS1, ITGA5, KITLG, MAP2K3, MAP4K4, MAPK14, MAPRE1, MBD1, MED29, MN1, NEK2, PARP2, PLIN3, PPM1A, PPP2CB, PSMB8, PSMB9, PSMD14, RAB11A, RAB21, RARA, RIC1, RICTOR, RMI1, RNF167, RNF7, RPS27A, SERPINB13, SINHCAF, SLC7A8, SNX27, SPDEF, STAT2, STX5, TAX1BP1, TKFC, TLR1, TLR3, TMOD3, TSSK6, USO1, VCL, WNT5A, YAP1, YY1, ZNF114

Column: DataSheet5.xlsx-DEGs_ontology-Unnamed_127
Caption: Click here for additional data file
Genes (71): ADAM17, ADAMTSL5, ALS2CL, ARFRP1, ARID5A, ATP6V0E2, BAZ1B, BIRC5, CBL, CD47, CENPF, CMTM6, CREB1, CSF1R, CTDP1, EGFR, EGLN1, ERG, ERN1, FAM114A2, FAM20C, FAS, FBXL15, FLNA, FOS, FRMD6, FYN, GAS6, GRK2, IL1B, IRF1, KMT5A, LRRC7, MAP2K4, MAPK12, MYBBP1A, NCF2, NOTCH2, NPM1, NR1H2, NUPR2, PAK6, PGRMC2, PIK3C3, POFUT1, PPARA, PPARD, PPARG, PRKAA1, PSMB8, PSMB9, PSMC6, RAB23, REG1A, RELA, RIPK2, RLIM, RMI1, RNASEL, RNF144B, RNF152, SFI1, SNCA, SUMF1, TRAPPC10, UBE2R2, VEGFA, VRK2, YAP1, ZBTB21, ZNF562

Column: DataSheet5.xlsx-DEGs_ontology-Unnamed_128
Caption: Click here for additional data file
Genes (70): ACTL6A, ADAM8, ATAD2, BIRC6, CACUL1, CEMIP, CHMP7, CTF1, DAB2IP, ELOA, FBXL12, GATAD2A, GGA1, GNL1, GPAT3, GRK5, HEYL, HIC1, IL6ST, IRF1, IRS2, KCTD1, KCTD3, LAPTM5, MAP2K1, MEF2D, MFN1, MTPN, NAB1, NAPG, NCOR2, NFYA, NMNAT1, NOTCH1, NR1H2, PELI1, PEX12, PHLDA1, PIGM, PSMB9, PSMC6, PTPA, RABGGTB, RARA, RCHY1, RHOU, RICTOR, RNMT, ROCK2, RPS27A, SGK1, SGK3, SHC1, SMO, STX5, STX6, SUZ12, TCP1, TJP1, TNIK, TRAF6, TRIM62, UBE2D1, UBE2R2, ZDHHC9, ZNF205, ZNF217, ZNF473, ZNF480, ZNF599

Column: DataSheet5.xlsx-DEGs_ontology-Unnamed_129
Caption: Click here for additional data file
Genes (70): ACTL6A, ARCN1, BIRC2, CACUL1, CAMK2G, CD44, CIB1, CKB, CSNK1G2, CTNNA1, DMTF1, DTX3L, DYNC1H1, EGFR, ELOC, EXOC5, FAM91A1, FBXL12, FOXP2, GAN, GAS6, GGA2, HDAC9, HGS, HIP1R, HR, IL1B, IL4R, IRAK1, JDP2, KITLG, KMT5A, MAP4K4, MED22, NAB2, NDRG3, NR1H3, NUP58, PELI1, PELI3, PNMA1, PPM1D, PRKAA1, PSMB9, PSMC4, PSMD13, RAB29, RAB2A, RAPGEF2, RICTOR, RNF146, S100A4, SEMA7A, SERPINB13, SH3RF2, SHC1, SIRT1, SNX27, SPOPL, SPSB2, STAT1, STAT3, STAT6, STX5, TCF12, TMBIM6, TOX, UBAP2, WT1, YWHAZ

Column: DataSheet5.xlsx-DEGs_ontology-Unnamed_130
Caption: Click here for additional data file
Genes (70): ANGPTL4, ARFRP1, ATG101, BIRC3, BORA, CARD16, CCDC3, CCT7, CD59, CHMP7, CISH, CSF1R, CTDP1, CUL1, CUL4A, DAB2IP, DDB2, DRC4, EGLN1, EGLN3, EHHADH, FGF2, FLNA, FOXP1, GLO1, HDAC3, HDAC9, HEATR3, IRS2, ITCH, KIFC3, LAMTOR2, LEMD3, MDFI, MTA3, MYO1C, NELFA, NFIB, NOTCH1, NR1H2, PAFAH1B1, PCNP, PIK3C3, PITPNM1, PKP1, PLEKHO2, PPARG, PSMA7, PSMC6, PSPC1, PTAFR, RAB23, REST, RFFL, RHOV, RNF146, ROCK1, RORA, RPS27A, RRP1B, SGK1, TACSTD2, TAOK1, TCF12, TET1, TOPORS, TRAF2, TUBB4B, VMP1, ZNF446

Column: DataSheet5.xlsx-DEGs_ontology-Unnamed_131
Caption: Click here for additional data file
Genes (70): ADTRP, ATAD2, AURKA, CARD11, CCNA2, CDKN2C, CFLAR, CHML, CTNNB1, DDB2, DHDDS, F2RL1, FBXW11, FKBPL, FOS, FOXO3, FOXO4, GAS6, GGA1, HBEGF, HIC2, HS1BP3, IRF6, KAT6A, KBTBD7, KITLG, KMT2D, MAPK3, MED21, MEF2D, PAFAH1B2, PAK2, PEX2, PIGH, PITX2, PPARA, PPARD, PPP1R15A, PRDM1, PSEN2, PSMB7, PSMB8, PSMC4, PTGS2, PXK, RAB10, RAB7B, RALB, RARA, RLIM, RMI2, RNF135, RNF166, RNMT, ROCK2, RPA3, SDCCAG8, SEC23A, SPSB1, SPSB2, STK36, STX5, STX6, SUZ12, TET1, TNF, WNT7A, YKT6, ZBTB22, ZNF335

Column: DataSheet5.xlsx-DEGs_ontology-Unnamed_132
Caption: Click here for additional data file
Genes (68): ALDH3A2, ALS2CL, ARCN1, B4GALT7, BAZ1B, BIRC2, BRMS1, CAB39, CCNA1, CENPF, CENPK, CENPT, CHMP7, CKB, CORO1C, CTNNB1, DCAF15, DLL4, DYNC1H1, E2F3, FBXW11, FGF5, FOS, FOXO6, FOXQ1, GAS6, GBP1, GLYR1, GRK4, HSPA1L, IL11RA, ITCH, JCAD, KIN, LAMTOR3, LMX1B, MCPH1, MET, MGRN1, NOTCH1, NRAS, PDS5B, PITPNM2, PSEN1, PSMC6, RAB29, RAPGEF2, RAPGEF3, RELA, REST, RICTOR, RMI1, RNASEL, RPS27A, SPRY2, SRRT, STAT3, STK39, SUZ12, TANK, UCHL3, UHRF2, YAP1, YKT6, ZNF202, ZNF212, ZNF217, ZNF76

Column: DataSheet5.xlsx-DEGs_ontology-Unnamed_133
Caption: Click here for additional data file
Genes (65): ANKRD17, ASB13, BCAP31, BRD8, CCT7, CD44, CENPL, CENPT, CSTA, CTF1, DRC4, DYNC1I2, DYRK1A, EGFR, EGLN3, FADS1, FLNA, FOSB, FOXC2, FOXO1, FOXO4, GRB10, GRK6, HGS, HSPA1B, IL33, KLHL5, LCOR, LDLR, LGR6, LIFR, MAP4K4, NFYA, NOTCH1, NR1H3, PAX5, PLIN3, PMS2, PPM1F, PPP2CB, PSMA7, PSMB9, PSMC6, PSPC1, RAD51D, RIPK2, RNF139, ROCK2, RTN4, RYBP, SACK1H, SHC1, SIRT1, SNX18, SPSB1, STK4, STX3, STX6, TGM1, TNRC6A, TXLNG, VAMP2, WDR26, YY1, ZNF430

Column: DataSheet5.xlsx-DEGs_ontology-Unnamed_134
Caption: Click here for additional data file
Genes (68): ABL1, ARF6, BAZ1B, BCAR1, BID, BIRC2, CDKN2A, CDKN2C, CEBPA, CTDP1, DLL4, DOT1L, EFNB2, EP300, FOXC1, FRK, GNL3, GOLPH3, HOXD10, IFNGR1, IL32, KAT6A, KMT2A, KMT2D, KTN1, LCP1, LGR4, LIMS1, MAPKAPK3, NCAPD2, NFATC2IP, NTRK2, PIGH, POFUT2, PPARG, PSEN1, PSMA7, PSMC4, PSMC6, PTPN11, RAB1A, RAPGEF4, RBL1, RELA, RICTOR, RNF138, RNF139, RNF169, RNF7, RRP1B, SAV1, SDCBP, SHC1, SOCS3, SRC, STAM2, STAT1, STK3, STX2, STX5, TFAP4, TNRC6B, TOPORS, UBE2E1, VAPA, VPS4B, WNT7A, YKT6

Column: DataSheet5.xlsx-DEGs_ontology-Unnamed_135
Caption: Click here for additional data file
Genes (68): ADRB2, AGBL5, ANGPTL4, ARHGAP21, ARHGEF28, BIRC3, BRAT1, CACNG4, CCL26, CD59, CENPT, CLEC7A, DAB2IP, DCTN2, DDB2, EGFR, EPS15, FARP1, FOXO3, GATAD2B, GRK2, GRN, GSR, HSPA1A, HSPA1L, IFNGR2, IRF3, KRT18, LIMS1, MAP3K20, MAPK8, MAPKAPK2, MED22, MYBBP1A, NEDD4, NHERF1, NOCT, NOTCH1, PIAS4, PPM1D, PSEN1, PSMB7, PSMC4, RAB7A, RAPGEF3, RCHY1, RELB, RNF2, RNF7, RPL10, SDCBP, SH3GL1, SIRT1, SKI, SPC24, STX3, TAF9B, TFDP2, TIMELESS, TNRC6A, USO1, VRK2, WDR45B, WNT7B, ZFP36, ZNF205, ZNF589, ZSWIM8

Column: DataSheet5.xlsx-DEGs_ontology-Unnamed_136
Caption: Click here for additional data file
Genes (66): ADGRG1, ARHGAP17, ASB8, BCAP31, BGN, BID, BIRC5, CAMKK2, CBL, CD55, CDC25C, CDH3, CHML, CTNNB1, DDB2, DLX4, DYNC1H1, ERCC6L, FSCN1, GATAD2A, GRK5, HCN3, HDAC2, HEYL, HSPA1A, INAVA, KHDRBS1, KLC1, KMT5A, LRP6, MAP2K1, MAP3K21, MYO9B, NEDD4, NFYA, NPM1, NRAS, NWD1, PAK2, PLD1, PODXL, PPARA, PPP2CA, PSMB8, RAB14, RAB1A, RELA, RNASEL, RNF146, RNF167, RNF4, SATB1, STAT3, STK17A, STX2, TAF6L, TCEAL1, TNRC6B, TOB2, TTK, USO1, VHL, WAC, WDR20, ZNF441, ZNF572

Column: DataSheet5.xlsx-DEGs_ontology-Unnamed_137
Caption: Click here for additional data file
Genes (67): APOL1, ASAH1, ASB9, ATG101, CAPN1, CAVIN1, CDKN2A, CENPA, CLEC7A, CRY1, CSF2, DAB2IP, DUSP8, DYNC1H1, FASTKD4, FOXO1, FOXO4, FSTL1, GATAD2A, GMNN, GTF2F2, IGF2BP1, IL32, IL6ST, IRAK1, LAMTOR2, LEMD3, LRP8, MAD2L2, MAPK7, MARK4, MCL1, MGLL, MYBBP1A, MYO9A, NLGN1, NOTCH1, PAX8, PIAS3, PLXNA2, PMS2, PPP2CA, PRKAA1, PSMA7, PSMB7, RASAL2, RCHY1, RELA, RIC1, RIC3, RNF139, RNF144B, RPS27A, RTN4, SGK1, SIRT3, SNAP47, SNX17, SPDEF, SPSB2, STK17B, THBS1, TRIP12, WNT6, WTIP, ZNF446, ZNF572

Column: DataSheet5.xlsx-DEGs_ontology-Unnamed_138
Caption: Click here for additional data file
Genes (67): AGR2, AP5Z1, ATG101, CAMKK1, CLEC7A, CSF1, CSF2, CTF1, DYNLL1, FARP1, FOXP4, GSR, HDAC2, HDAC3, HJURP, HSPA9, IL6R, KBTBD7, LAMTOR3, MAP4K4, MARK3, MED21, MNT, MRPL57, NACC1, NCOR2, NDE1, NEURL1, NFIA, NHERF1, NPM1, PGF, PITX2, PLXNA1, PODXL, PPARD, PPP2CB, PRKAA1, PSMA7, PSMB7, PSMB8, PSMB9, PTHLH, RAB18, RAP1B, RIC1, RICTOR, RLIM, RNF4, RPS27A, RYBP, SERTAD1, SHC1, SPSB1, SQSTM1, STAT3, TAF5L, TOR1AIP1, TP53INP1, TRIM44, TUBA4A, UBE2R2, VEGFA, WNT7A, YAP1, ZNF225, ZNF503

Column: DataSheet5.xlsx-DEGs_ontology-Unnamed_139
Caption: Click here for additional data file
Genes (65): ASAH1, ASB6, BOP1, BRD8, CDC25B, CSF1R, CTNNB1, DUSP9, DYNC1H1, EGFR, EGLN3, EPCAM, ERBIN, FOXP2, FRK, GAN, GATAD2B, IGF2BP3, IRAK1, KRT6A, LAPTM5, LDLR, MBIP, NAB1, NPAS1, NRAS, PDPR, PELI3, PLXNA2, PORCN, PPP1R15A, PPP2CA, PRKAA1, PSMB9, PSMC6, RAB29, RAB3GAP2, RHOBTB2, RIC1, RNF146, RNF2, RNF41, RNF5, ROCK2, RPL10, RXRA, SBNO1, SLF1, SORT1, SRGAP3, STAT3, STK36, STX17, TAF1, TAF9B, TANK, TET3, TFAP2A, TFAP4, TGFB2, UBE2D1, WT1, ZNF202, ZNF589, ZNRF1

Column: DataSheet5.xlsx-DEGs_ontology-Unnamed_140
Caption: Click here for additional data file
Genes (61): ADAM17, BCL2L11, BID, BUB1B, CAVIN1, CBX4, CLEC7A, CLIP1, CTDP1, DLL4, DVL1, DYNLL2, EGFR, FAS, FOXO1, GCNT2, GMNN, GRK4, IGF2BP2, KITLG, LNX1, MGRN1, MYO9B, NAB2, NFAT5, NFIB, NFIL3, NPM1, PIAS1, PPP2CB, PSMA7, PSMB8, PSMD12, PTAFR, RAB19, RANBP6, RARA, RNASE7, RNF138, RNF20, RNF26, RPL17, SAMD8, SLC38A2, SLF2, SMYD2, SRC, SRGAP1, STIP1, TAOK3, TGFB1, TGM2, THBS4, TNRC6A, TRAF6, TRAPPC10, TTLL4, VEGFA, WTIP, YKT6, ZNF224

Column: DataSheet5.xlsx-DEGs_ontology-Unnamed_141
Caption: Click here for additional data file
Genes (65): AGRN, AMIGO2, AP2B1, ARCN1, ARHGAP21, BICRAL, BIK, CAMKK2, CDK5R1, CDKN2A, CHMP4C, COPG2, DNAJB2, DUSP6, EPS15, ERBIN, EYA1, F2RL1, FLNA, FOXP1, FSTL3, GATAD2A, GLIS2, GRK6, HAS2, HID1, IL11RA, MAPKAPK3, MBIP, MYO9A, NAB2, NDE1, NLRP3, NSD1, PAK6, PCNA, PCNP, PIAS4, PLXNA1, PLXNA4, PPARG, PSMB7, PSMB8, PSMC4, PSMC6, PSMD11, PTGS2, RAP1A, RELA, REST, RPS27A, SDE2, SGMS1, STOX1, STX16, TNC, TNK2, TNRC6B, TRIM36, USP16, VHL, WFS1, WNT3, WT1, ZNF586

Column: DataSheet5.xlsx-DEGs_ontology-Unnamed_142
Caption: Click here for additional data file
Genes (62): ABL1, ASNS, BIRC6, BRD9, CAMKK2, CD55, CHMP4B, COL4A2, CRLF3, CTNNB1, DEF6, DUSP7, ERBB2, ERBIN, FLNB, GGA2, HMGA2, HSD17B4, HSF1, LAPTM5, LPXN, MAF, MAP4K5, NEK7, PAIP2, PMAIP1, PPARA, PSMB9, PSMC4, PSMC6, PSMD14, RAB11A, RAB14, RHPN1, RMND5B, RNASE7, RNF139, RNF26, RORA, RPS27A, SBNO2, SNCA, SPINDOC, STAT1, STAT3, TAF1, TAF9, TANK, TFAP2A, TGFB1, TPM1, TRIP12, TTLL1, TUBB6, UBC, UBE2D3, VIPAS39, VPS4B, ZKSCAN5, ZNF225, ZNF441, ZNF584

Column: DataSheet5.xlsx-DEGs_ontology-Unnamed_143
Caption: Click here for additional data file
Genes (62): ABL2, ARCN1, ARHGEF39, ATN1, ATXN1, AURKA, BMP6, BUB3, CAPZA1, CCND1, CLU, COL4A1, CRLF3, CSF3, DAB2IP, DMTF1, DYNC1H1, ECT2, FITM2, GNL3, HMGA2, IL33, KBTBD7, KLHL3, KPNB1, LIFR, MAP3K20, MARK3, MPP7, MSC, MYO9B, NOL3, P2RY1, P2RY6, PAK2, PCGF1, PEX13, PIAS3, PLCB1, PLXNA4, PSMA7, PSMB7, RAMP1, RBBP4, RNF135, SEC24B, SEMA5A, SHC1, SKI, SMAD3, SNX17, STAT6, STOX1, STX19, TAF9B, TNK1, USP10, VAPA, VEGFA, ZNF460, ZNF598, ZNF599

Column: DataSheet5.xlsx-DEGs_ontology-Unnamed_144
Caption: Click here for additional data file
Genes (62): ABL2, APBB2, ARCN1, BFAR, BMP4, BRAT1, CBL, CCNT2, CLK3, CLMN, ESRRA, FBXL15, FGF2, FOXA2, GGA1, GOSR2, HEYL, HGS, IGSF10, INO80C, KBTBD8, KDM4A, KTN1, LY6K, MAD1L1, MAP4K3, MAPK8, MYO9A, NACC1, NCOR2, NTRK2, OSBPL8, PLXNA1, PPARD, PPP2CA, PSMC4, PSMC6, PSMD13, PTK2B, PTTG1, RAB18, RIC1, RNF135, RNF166, RPA3, RPS27A, RRP1B, SEC24A, SGMS2, SMAD2, STAT1, STX3, TFAP2A, TGFB1, TJP1, TMEM250, YY1AP1, ZBTB21, ZNF114, ZNF224, ZNF440, ZNRF1

Column: DataSheet5.xlsx-DEGs_ontology-Unnamed_145
Caption: Click here for additional data file
Genes (59): ANAPC2, ASB1, BIRC2, BMP2, CAPZA2, CCNT1, CDK9, CDKN2A, CENPF, CEP250, CHFR, CLASP2, CUL1, DAB2, DEF6, DHRS2, DR1, EPHX2, ERAP2, FNIP1, FST, FSTL1, GNG2, GOSR1, MAP3K21, MAP4K4, MAPK12, MAPKAPK2, NEDD4, PGF, PNKP, PPARD, PPP2CB, PSMB7, PSMC4, PTGS2, PTPN1, PTRH2, RAB3A, RAB3GAP2, RHPN2, RNASEL, RORA, RPL17, RPS27A, SH3BGRL, SMAD4, SMAD6, SNX18, SORT1, SRSF11, TM9SF1, TNF, TP53INP1, UBE2D1, YTHDF2, ZBTB17, ZKSCAN3, ZNF430

Column: DataSheet5.xlsx-DEGs_ontology-Unnamed_146
Caption: Click here for additional data file
Genes (60): BMP2, CAPZA1, CDC25B, CDK8, CLSPN, COL4A5, CSF1, DOT1L, ECT2, EGLN3, EP300, ERAP1, FER, FGF2, FOXO3, GSN, HIPK3, HSD17B8, IL32, KHDRBS1, LAMTOR2, MAPK3, MIB1, MPP7, MTA1, NFKB1, NIN, NR1H2, NRAS, P2RY2, PAK2, PCDHB16, PER2, PSMC6, PSMD12, PTK2B, PYM1, RBBP4, RNF139, RORA, SLC29A3, SMAD3, SMAD4, STAT3, TAOK3, TGFB2, TGFBRAP1, THBS1, TMF1, TNF, TRAPPC10, TRIM56, UBAP1, YY1, ZBTB37, ZFHX3, ZNF425, ZNF473, ZNF586, ZNF589

Column: DataSheet5.xlsx-DEGs_ontology-Unnamed_147
Caption: Click here for additional data file
Genes (61): ADAM17, AP2B1, ATAD2, ATP2B1, BMP2, BMP4, BOP1, BRPF1, CAPZA2, CENPT, DENND3, EGFR, FBXL18, FBXO27, FER, FGF2, FGF5, FNIP2, FOXO1, HMGA2, HOXD13, IL33, IL6, KMT2D, KTN1, LAMTOR2, LAMTOR3, MAP3K1, MARK4, NEK2, NPM1, NR1H2, P2RY1, PSMD11, RAB14, RAB19, RMND5A, RNF138, RPA3, RXRB, SAMD1, SERPINB13, SH3RF3, SRGAP1, SRP72, STAM2, TAF9, TAOK1, TAOK3, TGFB1, TGFB2, TNF, TP53INP1, TRIM52, UBE2E1, VAMP2, VEGFA, WNT4, YY1, ZNF503, ZNF584

Column: DataSheet5.xlsx-DEGs_ontology-Unnamed_148
Caption: Click here for additional data file
Genes (59): ADAM8, ATP6V1A, CAPZA2, CAV2, CDH3, CDK6, CDKN2C, CENPF, CSNK1A1, CTDP1, CUL4A, DLC1, DLX3, DYNC1H1, E2F3, EGFR, ETS1, FER, FRK, GSR, HBEGF, KLF4, KLHL3, KMT5A, LRP8, MAP3K3, MARK3, MSN, NR4A2, NRIP1, PSMC4, PSMD14, RAB11A, RAP1B, RBBP8, RELA, RNASE7, RPL22L1, RXRA, SACK1B, SMAD3, SNX17, STAT3, STK24, STOX1, TAF9B, TANK, TARDBP, TJP1, TNF, TRIP10, UBE2D2, UHRF2, VIPAS39, ZBTB18, ZFP36, ZFP69B, ZNF460, ZSWIM8

Column: DataSheet5.xlsx-DEGs_ontology-Unnamed_149
Caption: Click here for additional data file
Genes (60): ABI1, ANKRD26, ARCN1, BRPF3, CCL20, CD274, CDK6, CDKN2A, CNN2, CROCC, DAB2, ESR1, FBXL15, FEM1C, FLNA, FSTL3, GPAT4, HDGF, IL6ST, INHBA, INO80D, LAPTM5, MALT1, MAPK3, MGRN1, NDE1, NPSR1, NR1H3, NR4A3, PCDHB16, PHLDA1, PMS2, POFUT1, PROS1, PTK2B, RAN, RNMT, RPL17, RSL1D1, RYK, SH3RF2, SLC17A5, SMAD2, STAT1, STK26, STX11, TAOK1, TAOK3, TGFB1, TNFRSF10B, TNRC6A, TUBGCP2, UBAP1, UNG, VEGFA, VHL, YY1, ZBTB34, ZNF205, ZPR1

Column: DataSheet5.xlsx-DEGs_ontology-Unnamed_150
Caption: Click here for additional data file
Genes (56): ACBD5, APLN, BAMBI, BICRAL, BMP7, CDH1, CDK5, CDKN2A, CENPK, DCAF11, DLG5, DLX4, DTNBP1, EEF2, FOXP4, GBP2, GLYCTK, HDGFL2, HIPK1, HMGA1, HSD17B1, HSPD1, IL6, KANK1, KMT5A, LAMTOR2, LAMTOR3, NCALD, NFATC2IP, PIAS4, PSMB8, PSMD13, QKI, RAB18, RAB3GAP2, RECQL5, RICTOR, RNF38, SCAF8, SH2B3, SH3RF2, SHC1, SNCA, SOCS3, SPSB2, SRRT, STAT1, STX5, TAOK1, TFAP2A, TGFB2, TJP1, TNRC6B, TUBB4B, UBE2D3, ZNF224

Column: DataSheet5.xlsx-DEGs_ontology-Unnamed_151
Caption: Click here for additional data file
Genes (56): ANKRD17, ARHGEF39, BMP6, BMP7, CD70, CDK8, CENPL, CHML, CTDP1, CTNNB1, CUL1, CYTH3, DLC1, E2F4, E2F7, EGFR, EP300, EPCAM, FGF19, FLNB, FOXP2, GATAD2B, HIPK1, HMGA2, HSD17B2, HSPA1B, HSPA8, ITCH, KMT2A, MAPK8, MZT1, NR1H2, NTRK2, PITX2, PSEN2, PSMB9, RAB2A, RAB9A, RBBP8, REST, RFFL, RNF7, RPL22L1, SLC25A24, SNX18, SOCS1, SON, SPDEF, STAT2, STK24, TGFB1, UBE2D1, WFS1, ZNF202, ZNF205, ZNF804A

Column: DataSheet5.xlsx-DEGs_ontology-Unnamed_152
Caption: Click here for additional data file
Genes (58): ABI1, APOL1, ARHGAP29, ATAD2, BMP4, BMP6, BORA, CAPZA1, CDK2, COPG2, COPS2, CSF1R, CYTH2, DLX5, ERBB3, FBXL12, FOXN3, GTF2I, HDGF, HIPK3, HMGA1, HMMR, HNRNPDL, HSPA1A, IL33, ITPR3, KRT17, MAP2K3, MAPK3, MEN1, NEK7, NF1, NPM1, NR1H3, NR4A1, NSD1, PIAS1, POLR2H, PROC, PSMA7, PSMB8, RAB3GAP2, RCHY1, RNMT, RORA, RYBP, SC5D, SEMA4D, SLC39A8, SMAD4, SPSB1, STAT2, STAT3, STAT6, SUSD6, TRIP10, UBQLN4, ZNF217

Column: DataSheet5.xlsx-DEGs_ontology-Unnamed_153
Caption: Click here for additional data file
Genes (59): ALS2CL, BAK1, BCL2, BCL3, BID, BMP4, CBL, CBX5, CDKN2C, CENPK, CNTN1, CRTC2, CTNNB1, DAB2IP, DLC1, DLX1, EOMES, ERBB2, FBXO22, FKBPL, FOXP1, GDF15, GPAT3, GSR, GTF2H5, HAS3, INHBA, IRAK1, KRT18, LAMTOR3, LGR6, MACO1, MEN1, MFHAS1, PDP1, PDS5B, PIAS4, PROC, PSEN1, PSMB7, PSMB9, RAB19, RAB3GAP1, RNF20, SERBP1, SHC1, SLC12A2, SPSB2, STAT1, STAT3, STK26, STX3, TAF9B, TANK, TNK1, UFM1, WNT7A, ZBTB11, ZNF326

Column: DataSheet5.xlsx-DEGs_ontology-Unnamed_154
Caption: Click here for additional data file
Genes (58): AKR1C3, AMOTL2, ARHGAP27, ATE1, BCHE, BCL2, BID, BMP2, CAPZA2, CCDC3, CDK2, CDKN2A, CENPF, CENPL, CLK4, CRTC3, DAB2, DLX6, DMTN, EBAG9, EGFR, ESYT1, FBXW11, FGF19, FLNA, FOXN2, GATAD2A, HSPA1B, IRAK2, ITCH, KLF4, KMT2D, LAMTOR2, LIMK2, MAF, MAP2K1, MDM2, NR1H2, NR1H3, NRAS, PKMYT1, PSMB8, RAB3A, RNF4, RPS27A, SMAD6, SNX27, STAT6, STK4, TAOK3, TFAP4, TGFB1, TMT1A, TRIML2, UBE2E1, YY1, ZNF440, ZNF445

Column: DataSheet5.xlsx-DEGs_ontology-Unnamed_155
Caption: Click here for additional data file
Genes (56): AMOTL1, ANKRD49, ARHGAP25, BMP2, BMP7, BNIP2, BRD8, CDK1, CLK3, CSNK1A1, DAB2IP, DMTF1, DYRK1A, ESR1, FADS1, FNIP2, FRK, GK, GTF2F2, HIPK1, HPSE, HSPA1A, IL6, KLHL7, KMT2B, MAPK14, MDM2, MICALL1, NCF2, NOTCH1, PDS5A, PSMA7, PSMB9, PSMC6, RAB43, RAP1B, RNASE7, RNF135, RPS27A, SPC24, SPSB1, STAT3, STK17A, SYS1, TAF9B, TARDBP, TLE1, TRIP10, UBC, VEGFB, VEGFC, VIPAS39, WNT7B, WT1, YKT6, ZBTB14

Column: DataSheet5.xlsx-DEGs_ontology-Unnamed_156
Caption: Click here for additional data file
Genes (58): ADM2, ARHGAP24, AXL, BCHE, CBX4, CDK9, CHERP, CNOT8, CRTC2, CTNNB1, DAB2IP, DCAF15, DHRS2, ERCC6L, FBXW11, FEM1B, FOXO6, FST, GATAD2B, GSN, HSPA1B, IL36RN, IL6, ITGB1, KLF2, LAMTOR3, LGR4, MDM2, MEF2D, NEDD4, NF1, NFKB2, NFYA, NUP160, PMS2, POFUT2, PSMC4, PSMC6, PTK2B, RAP1A, RFFL, RGCC, RNF135, RNF40, SHC1, SOD2, STX6, TAF4B, UBAP1, UBE2D2, UBE2E1, UBE2Z, UBQLN4, VEGFA, VEGFC, ZNF33B, ZNF436, ZNF562

Column: DataSheet5.xlsx-DEGs_ontology-Unnamed_157
Caption: Click here for additional data file
Genes (54): AKR1C3, ARHGAP23, ASB9, BCL2L2, BMP2, BMP4, CCDC25, CCNB2, CCNT2, CRTC3, DHRS2, DLG5, E2F7, ERG, FGF19, FGFR3, FOXO4, GSN, IL7R, KLHL5, LGR4, MAP2K1, MAP2K7, MAP3K13, MCTP1, MICA, NEURL1B, NR1H3, PCNP, PLEKHA1, PSMB8, PSMC6, PTPN11, RAB3GAP2, RAB43, RAB9A, RICTOR, RNF26, SF3B1, SKI, SMURF2, SOCS1, SQSTM1, STAT1, STEAP3, STK17A, STX5, TACO1, TAOK1, TUBB6, VEGFA, VRK2, WNT5A, ZBTB37

Column: DataSheet5.xlsx-DEGs_ontology-Unnamed_158
Caption: Click here for additional data file
Genes (56): ATP8B1, BCL2L1, BCL3, BMPR1B, BRD4, CCL20, CCNB1, CCNT1, CDC25C, CDH2, CENPK, CHML, CLK1, CNTN1, DIAPH1, DYRK1A, E2F8, ESYT1, FGFR2, FGFR3, FOXO3, GATAD2B, GOLM1, GON4L, GTF2H5, HSPA1A, ITCH, KIF5B, KLHL3, LDB1, MAP2K6, MAPK3, NCF2, NID1, NR1H3, NR4A1, PER2, PNPLA8, PSMB7, PSMC4, PSMC6, RAB9A, RLIM, RMND5A, RTKN, SKI, SQSTM1, STK17B, TLE1, UBC, UBE2D3, USP2, VEGFA, VHL, ZNF589, ZNF674

Column: DataSheet5.xlsx-DEGs_ontology-Unnamed_159
Caption: Click here for additional data file
Genes (57): ARHGAP31, ASB1, BCL2L1, BID, BMP2, CDK8, CDKN2A, CLCF1, CNTN1, COPG2, CTNNB1, DENND5A, DLX1, FGFR2, GATAD2A, GLYR1, ITGB1, LEMD3, MAD2L2, MAFB, MAP3K7, MCL1, NCF2, NEDD4, NPAS1, NR1H2, NRAS, PEX12, PHF12, PIK3CD, POLQ, POLR2L, POU3F1, PPP2R2D, PRAG1, PRR5, RNF139, SKI, SPC24, STAT1, STAT2, STX3, SYT15, TAF9B, TAOK2, THEM4, TJP1, TRIM33, UBC, UBE2D1, UBE2D2, UBE2N, WT1, ZBTB37, ZFP36L1, ZFP69B, ZNF70

Column: DataSheet5.xlsx-DEGs_ontology-Unnamed_160
Caption: Click here for additional data file
Genes (56): ABL1, AKR1C1, ASB1, ASB8, AVEN, BMP2, BMPR1B, CAPZA1, CENPL, CHFR, COQ8B, DIAPH3, DLX1, DNAJA4, EFNB2, ERCC6L, FAS, GSK3B, HMGA1, HSPA9, IL6, ILF2, KITLG, KMT2D, LAMC2, MBD1, NAB1, NCF2, NPAS2, NPM1, NUDT14, PAK2, PEX12, PRR5, PSMB9, RAB3GAP1, REST, RNASE7, RNF187, RORA, RPS27A, RYBP, SBF1, SOCS6, STAT2, STAT3, STX2, TAB3, TACO1, TAF1, TAOK2, TNKS2, TUBA4A, VEGFA, YEATS2, ZBTB34

Column: DataSheet5.xlsx-DEGs_ontology-Unnamed_161
Caption: Click here for additional data file
Genes (56): ADM2, ASB9, ATP6V1D, BHLHE40, BUB1B, CDC25B, CDK6, COPS2, COQ8A, DLX3, DYRK3, FAS, FER, FLCN, FOXO1, FOXP2, GSK3B, HMGA2, HSPA8, KMT2D, LAMC2, LDLR, MAP4K4, MAPK14, MEN1, MIB1, MORF4L1, MYD88, NAB2, NCAPD2, NEDD4, NEK9, NR1H2, NR3C1, PRR5, PSMC4, RNF138, SCARB1, SCD5, SDCBP, SH3GL1, SKI, SLC17A5, SLF1, STEAP3, TAB2, TAF15, TARDBP, TFAP4, TICAM1, TNRC6B, TRAPPC10, TUBB4B, UBE2D3, ZNF225, ZNF33B

Column: DataSheet5.xlsx-DEGs_ontology-Unnamed_162
Caption: Click here for additional data file
Genes (53): ADGRG1, AKR1C3, ATAD2, CDK6, CDKN2A, CLIP1, DLG5, DLX4, DUSP10, ENGASE, EPS15, ETS1, FBXW4, FOXN3, GLIS2, GSK3A, GSK3B, HIC1, HNRNPA2B1, HPSE, HSPA1B, KAT6A, LPIN1, MAD2L2, MSI2, MYO1C, NFE2L2, NOTCH1, NR1H2, NSF, ODF2, PEX13, PMS2, PSMB8, RAB3A, RAB4A, RGCC, RLIM, RNF146, RTKN, SKI, SLF2, SMAD3, SNCA, SPRY2, TAF9B, TCF3, UBE2D1, UBE2D3, UFL1, WT1, ZNF74, ZSWIM8
